Paper: PMC10558455
Source: Rummagene, which extracts columns of genes from supplementary tables. Genes are given as human symbols even where the study used another organism, and not in the table's order.

Column: 41467_2023_42039_MOESM4_ESM.xlsx-Protein_list-Unnamed_1
Caption: We next investigated how Rab4**1**  Supplementary Data 1
Genes (740): TIMM13, ARMCX3, PPP5C, PFDN2, TPI1, UBA52, CDIPT, DNAJB11, ALDH18A1, PSMD3, SLC25A13, NUP107, TRMT10C, NDUFS1, VPS4A, DHX30, CCT2, KHDRBS1, STIP1, YWHAG, IBA57, RPL23, CARMIL1, TUBB, MYH14, GSR, FKBP10, SLC25A21, BAG5, FKBP4, WDR11, UGGT1, AHSA1, PYCR3, DNAJC7, ILF2, CAD, COPG2, SSR3, RPS26, NCAPH, TBC1D5, PFN2, TRIP13, SLC25A4, MVB12A, PDHA1, BOLA2, SMC3, HSPA4L, HADHA, DMBX1, DECR2, TOM1L2, ATP5F1B, PCMT1, RPL39, SEC22B, SRPRB, PYCR1, CLTB, TUBB6, HSPD1, TXNDC5, PAICS, CAPZB, KRT14, MPG, LDHB, PEF1, CHUK, HNRNPA1L3, RFC3, DRG1, RPS25, CSRP2, ZWINT, MCM4, SUCLG2, MYO1B, KIF22, VPS26B, CDC73, CAPZA1, SFPQ, SIAH2, NDUFA13, EEF1E1, KIFC1, CDC6, CNN3, CPSF3, POLRMT, TRIM65, CUL4B, TRAFD1, MAD2L1, NUCLEOLIN, NUBP2, EBAG9, YBX1, HSD17B12, SF1, UBL4A, GPRASP2, C1QBP, TUFM, CEP170, FASTKD5, FANCD2, GNAS, DIABLO, TAGLN2, ERAL1, PDHX, CCT4, RPL11, DMAC2, CHMP1A, YME1L1, FIS1, OSGEP, PRDX1, CTNND1, NDUFAF4, KCTD7, ACTR2, PFKP, GALK1, XRCC5, LRCH2, NT5DC2, ERP44, GARS1, ST13, ALDH1B1, NSMCE3, FBXO7, C17orf75, TOMM70, RPS18, DHRS13, TOMM20, RPS7, KIF5B, NDUFS3, ISOC2, QTRT2, PSMD6, ATAD3B, ZNG1B, PSMC4, POLR2H, MAP4K4, RPS15A, CDC37, HNRNPM, OBI1, MYH9, ATP5F1C, HSP90AA1, FKBP8, SEC61B, UGDH, ACTR3, GSTP1, SDF4, GCDH, RANBP1, TECR, RFC5, NONO, YWHAE, UCK2, PRDX3, TMEM126A, EEF1G, AGK, H3C1, SNRPD3, CYFIP1, RBBP7, DDX1, HSPH1, CAPN2, ARPC4, PCBP2, SLC25A22, PPIA, MRPS27, SLC25A1, EMC2, HSPA8, VPS35, MICOS13, DNAJA3, KRT10, HEATR6, TUBB4A, MYO1D, AMOT, SUCLG1, RPLP0, ENO1, PYCR2, ISOC1, ALG1, MIOS, AFG3L2, DSP, NACA, SNRPA, RTCB, SF3B6, RO60, LANCL2, CAPZA2, PGAM5, SLC25A11, ALDH1L2, SSBP1, GRPEL1, PDIA6, USP7, PSMD2, AUP1, KRT9, EPS15L1, SERPINH1, GLO1, BIRC2, DHX9, EIF4A1, IPO4, CSE1L, GCN1, SDHB, ASNS, CCT3, SDF2L1, HSPA2, MCM3, SEC24B, SARS1, TBL2, SLC25A3, NUP155, MCTS1, AGAP3, DNAJC10, PSMD9, PSME3, PRDX4, KRT6C, KRT1, LRPPRC, MDH2, RUVBL2, CHCHD3, PRC1, PDF, CTPS2, VIM, HNRNPK, COPB1, UQCRC2, MTHFD2, DCUN1D5, NR2F2, SH3GL1, PPP1CB, HS2ST1, MYL12B, CDK5, YWHAZ, STX18, TFB2M, DDX6, CFL1, ARL8B, PDHB, AGPS, SKP1, RUVBL1, PLPBP, BAG4, RFC2, FLG2, SLC25A12, TMEM33, IQGAP2, RPL12, ATXN2L, SRP14, AKAP8L, HSDL2, SEC61A1, PDCD6, VCP, DNAJB12, PDCD2L, INTS11, EPB41L2, KHSRP, ABCE1, RPN1, DARS2, ATP5MK, RTRAF, CDKAL1, LAMP2, CCDC47, MAPK1, CAND2, CDC45, DDX17, PRKAA2, PUF60, CARS1, RHOT1, HADH, P4HB, XRN2, HSPA1A, BAG2, NSUN2, NME3, NUDT16L1, METTL13, FANCI, MCM7, RPL22, SUCLA2, RPS13, PSMA4, TTC27, CPOX, SGTA, TIMM50, WRNIP1, TUBB4B, KPNB1, CDK5RAP1, CBS, TRIM32, EMD, FBXL12, KRT71, TRMT61B, GLUD1, MYL6, NPEPPS, TARBP1, CKAP5, PSMC2, DNAJA1, TTK, RCC2, SNRPD2, PSMC6, ATP1B3, RPL35A, KRT78, HK1, RARS1, NDUFS7, CAND1, CNP, PBDC1, ATP5MF, CTPS1, PFAS, CACYBP, RPL10, GMDS, FBXO3, RPL38, XPOT, GSN, HDLBP, LDHA, MCM5, NKRF, SIAH1, HACD3, HDAC6, NAP1L1, LSM12, RPS5, MAP4, ATXN10, DDB1, DDX5, ARPC3, COQ8A, CRKL, ARCN1, PCBP1, UBQLN2, MCMBP, RPS3, RNF185, RPS29, HIGD1A, NEK9, SLC35F6, LYZ, FKBP5, DIS3, RPS24, PTBP1, POLD3, FLNA, CSNK2A1, MTHFD1L, CKMT1A, SEC23B, ALDOA, NUP93, RPS27, NEK7, CDK1, DDX3X, TRIM28, AAMP, CLP1, RPS4X, CUEDC1, MYO6, VWA8, ARHGEF1, HSPBP1, TNPO1, CLTC, MSH6, IGF2BP3, DNAJB4, DHCR7, PKM, RAN, ADAR, FARSA, HNRNPA2B1, PPP2R5C, HAX1, IPO9, COPS3, FASTKD3, SMC4, SF3B3, HNRNPF, PABPC1, NAP1L4, RPSA, DUT, H2AC4, NDUFS2, TRAPPC5, PAFAH1B2, CDC20, TUBA1B, YTHDF2, RAP1GDS1, IMMT, IARS1, HSPA5, SLC16A1, SEC24A, THTPA, LRRC40, GAPDH, RFWD3, RAB41, USP11, IFT56, IRAK1, ATP5PB, RPS23, RPL24, DYNLT1, UBE3A, SNX4, LSM14A, NTPCR, TRMT2A, VPS29, MAGED2, MAGED1, PSMD11, GEMIN5, RHOT2, GDI2, HNRNPH1, TCF25, TARS2, VPS37B, NELFB, PSMD4, SLC3A2, OSBP2, SEC23A, PRKAR1A, TPM3, EIF3E, DHX15, HUWE1, FASN, MTHFD1, CUL2, RARS2, AIP, RPS19, HSPA6, STOML2, SLC1A5, PSMD8, CLN6, FAF2, RBM39, SDF2, AASDHPPT, NUDC, TOLLIP, DNAJA2, TARDBP, H4C1, SCO2, TCAF1, KPNA2, PHGDH, SLC27A4, KRT2, CDKN2A, EWSR1, SAMHD1, MARS1, H2BC12, GART, PIGS, AHCY, SYNCRIP, SLC39A7, QARS1, NDUFS8, PALS2, HSPB1, DNAJB1, GET4, CUL5, PYGL, LYPLAL1, IQSEC1, NCKAP1, MLF2, UNC45A, RCN2, PALLD, CLPX, PARS2, AMBRA1, HRNR, DTWD2, RLIM, PPP2R2A, DHRS7B, OPA1, SHMT2, MMAB, PCK2, RADX, NPM1, CTBP2, SON, CDC7, SCRIB, SNRPA1, PHB2, CEPT1, IPO5, BAG6, PGRMC1, BUB3, HDHD5, MRPS17, HLA-C, TBC1D4, RPAP1, TUBB2A, MTR, POLR2C, SLC25A5, AK2, APOL2, CHPF, RPS11, NDUFA5, ACTN4, KCTD19, GNB1L, ALDH7A1, MYO1C, TSG101, SNRPE, PARK7, HSPA9, ACOT8, ARAF, UMPS, PPP6C, PSMC5, SNRPB, ZC3HAV1, ATP5F1A, YWHAB, NAXE, SSR1, TTC1, TIMM23, ANKRD27, RPS3A, MTPAP, DENR, MIF, COASY, AURKB, SLC25A6, SEC16A, MT-CO2, HGH1, CHCHD4, DICER1, ILK, DNAJB6, ATAD3A, RFC4, ATP2A2, LPCAT1, IKBKG, MOGS, SFXN4, MCCC2, RPS20, SSR4, FAR1, CNIH4, AIFM1, TXN, TUBG1, CSNK1E, DPM1, COXFA4, PRKAG1, CDK4, ACTL6A, XPO1, CSK, DNPEP, SRI, CCT6A, QPCTL, BSG, ATP1A1, HSD17B10, RPS16, EPRS1, HSD17B4, TMPO, RPL27, RPL10A, EEF2, NME1, SYNGR3, TMOD3, CLTA, USP9X, TMLHE, ETFB, PSMB3, NUDT21, GIPC1, RNF5, COPA, ADRM1, SNRPF, GCAT, STUB1, PRDX2, OAT, DYNLRB1, TSEN34, EARS2, FARSB, CSTB, XRCC6, CTSD, NISCH, IGBP1, RPS12, ACADM, CBR4, DCAF7, RPL23A, HSP90AB1, IMPDH2, TRAF2, RPL28, UBR5, RPS2, CKAP2, SMCHD1, ZC3HAV1L, SEC24C, RPLP2, CAPNS1, PLS3, POLR1C, PARP1, SBSN, CCT8, SCFD1, KRT16, DDX39A, VPS28, ATP6V1H, SMC1A, ACTG1, UQCC5, FN3KRP, DOCK7, PDIA3, ATP5PO, TCP11L1, SLC30A9, GTF2I, CCT7, OTULIN, EIF2B3, PPP2R1A, NOM1, DHX36
